Source: Rummagene, which extracts columns of genes from supplementary tables. Genes are given as human symbols even where the study used another organism, and not in the table's order.

Genes (26): ATF3, ATF4, ATOH8, CEBPD, E2F1, EGR1, FOS, HES1, HMGA1, IRF4, IRF8, JUN, JUNB, KLF11, KLF4, KLF5, KLF6, KLF9, LEF1, NFAT5, RUNX3, SMAD3, SNAI1, SOX4, TWIST1, ZEB1
Column: v1.xml-Table_1-TF

Genes (20): ATF3, ATF4, ATOH8, E2F1, EGR1, FOS, IRF8, JUN, JUNB, KLF11, KLF5, KLF6, KLF9, LEF1, RUNX3, SMAD3, SNAI1, SOX4, TWIST1, ZEB1
Column: v1.xml-Table_2-TF

Genes (15): ADAM10, AMPD3, BMP8B, CEP131, DFFB, DNAJB1, EIF2B2, EMP3, LILRB4, MBP, PFKFB3, SLC20A1, SULF2, TUBG1, ZNF737
Column: v1.xml-Table_3-Target_Gene

Genes (15): ATF1, IRF6, KLF16, KLF9, MAF, NFKB2, RARA, SMAD3, TCF4, ZNF140, ZNF16, ZNF449, ZNF646, ZNF770, ZNF888
Column: v1.xml-Table_3-TF

Paper: PMC13513580
